Paper: PMC9010780
Gene lists read by software from the paper's tables and supplementary files (Rummagene). Names were converted to human gene symbols, whatever the organism studied; row order is not kept.

Column: Table_1.xlsx-IS-GMD-Unnamed_1; Table_1.xlsx-IS-IBD-Unnamed_1; Table_1.xlsx-IS-NEC-Unnamed_1; Table_1.xlsx-IS-CRC-Unnamed_1
Caption: TCMSP, Swiss Target Prediction, SEA, GeneCards, DrugBank and DisGeNet databases ( Figure 2 and **Supplementary Material**)  The statistics of all the potential varied targets corelated to IS combing with each complication of GMD, IBD, NEC, CRC, respectively. All the data has come from the multiple databases of STRING, TCMSP, Swiss Target Prediction, SEA, GeneCards, DrugBank and DisGeNet and has been reproduced using Microsoft Software  Click here for additional data file
Genes (404): HMGB1 ATP1A2 PDE3A TTN NR3C1 CETP GNB3 ITGA4 GLA HLA-DRB1 NOTCH1 XDH ITGB2 SMAD3 SON IL4 ELP1 TLR2 VWF ADM ASS1 ECE1 FGF2 MT-ATP6 CYP2C19 ANXA5 MAPK3 GCKR FAS IL18 NOTCH3 TLR4 S100B CD40LG LDLR MAT2A ITGA2B AIF1 GBA1 CPS1 AGTR1 MAPT CDK5 SOD2 RNF213 PPIG LCN2 ADD1 ATP1A3 KCNA5 F8 NTF3 PIK3C2A ENG ACAN CYBA TBX5 SCN5A HTR2A BRCA2 HSPA8 GUCY1A1 GPT NOS1 SLC1A2 MYH11 TTR CYCS TNNT2 NGB CYP2C9 COG2 F10 GJA1 COMT MT-CYB PTGS2 EDNRB ADRB1 CYP11B2 PRL NPY ADD3 CX3CR1 KCNMB1 JAK2 LEP TNFRSF1A GATA4 COL4A5 TSPO HSPA5 VKORC1 SPP1 REN INF2 SLC2A10 SELE GP6 F7 ALOX5 THPO PROZ NKX2-5 ADORA3 MPO ALB FABP3 TARDBP JAG1 NPPB ITGAM SRC SERPINF2 CXCL1 IL17A GSR NAGS PPARGC1A VEGFA TBXA2R TGFBR1 LIPC TGFBR2 OTC ARSA PPARA MMP1 CRP CCR5 NCF1 CNR1 FLT1 APOH FBN1 DRD1 GATA6 ACSL4 COL3A1 APOB CXCL12 CCR2 MT-CO2 AKT1 ENTPD1 AMPD1 ELN KCNJ5 MMP9 IL2 SNCA CALR PPARG TAGLN PRNP TACR3 AGER MT-ND1 TNFRSF11B PLA2G2A GNAS HP MMUT COL4A2 MMP3 TNNI3 MTHFR OLR1 VCAM1 ABCA1 PRKCH FGA SCNN1A DARS2 COL4A1 APP ADORA2A ACTG1 IL10 ANGPT1 IGF1 FLNA SMAD4 ACHE AQP4 SCN1A CYP11B1 CCND1 MT-CO3 F3 SERPINI1 MYBPC3 HTRA1 TH KRAS LOX F2R ADA2 ACE2 AOC3 SULT1A3 CCL3 ADAMTS13 F5 HDAC1 PECAM1 CXCR4 GFAP PCNT CXCL8 FCGR2A CPB2 MTOR SCNN1G CCL2 PKD1 CAPN3 APOC3 HRAS MTR PTGS1 EDN1 CALCA IAPP TNFSF4 IL1A PDGFRA TNFRSF12A POLG ITPR1 EPOR ACTA2 AGT NOS2 F9 ENO2 APOE ITGB3 MYD88 STAT3 KIT DCX ENPP1 ATM HSPA1A ACE MYH6 TGFB2 CRELD1 EDNRA MPL MT-CO1 TSPAN33 TP53 SLC1A3 PF4 MB LTA CASP1 P2RY12 ATP1B1 CAT ITGA2 SH2B3 PPBP ERAP1 CREB1 KNG1 CASP3 TET2 CORIN BACE1 G6PD RBFOX3 NGF MC4R AVP GRIN2A ADORA1 NOS3 PON1 BMP7 INS NPPA AGTR2 GDF2 SLC2A4 KCNQ1 CSF3 MYH7 SERPIND1 ICAM1 TIMP1 IL1RN IL1B FGB GP1BA PRKAG2 TGFB3 UCP2 F13A1 FOS KDR PIK3CA PRKG1 ADRB3 ADIPOQ TGFB1 ESR1 PDE5A PTPN1 SERPINA3 TNF DRD4 LMNA TAC1 HSPA4 NEFL BGN PON2 ACVRL1 GHRL GNAQ MEN1 SOD1 CYP3A5 CCM2 EPO TYR PSEN1 RTN4 CSTB ACTB PROC ALOX5AP POMC PDE4D TREX1 APOA1 DMD PLAT PLA2G7 PTPN11 SCN8A GJA5 MMP2 HMGCR SELP IFNG GSTM1 LPA EGF THBD RETN KLKB1 HSD11B2 F2 SIRT1 CASP9 CTSD FOXE3 PLG PROCR NES MT-ND4 TIMP3 TRPV4 ADRB2 BDNF IRS1 PKD2 MBP HCAR2 NLRP3 SELL SERPINE1 LPL MYLK INSR CP CST3 GDNF WFS1 SCNN1B MT-ND6 SERPINC1 PRKN CELA2A MAP2 GRIA3 MFAP5 HBB IL6 HBA1 NFE2L2 HIF1A HMOX1 CHCHD10 ZMPSTE24 SLC6A4 ALDH2 MT-ND5 PTGIS F12

Column: Table_1.xlsx-IS-GMD-Unnamed_4
Genes (38): CXCL10 CD4 TNF ATG16L1 DEFA5 IL17A FUT3 GAS6 IL22 REG3A PTPN2 IL1A HCAR2 CSN1S1 PLA2G2A NLRP6 ALPI NLRP12 HIF1A FFAR2 CFTR IFNG PTGS2 C5AR1 IL10 APOB TLR4 TLR2 CXCL8 IL1B APOA5 IL37 DUOX2 FUT2 IL4 IL23R NOD2 NOTCH1

Column: Table_1.xlsx-IS-GMD-Unnamed_7
Genes (16): IL4 TLR2 IL10 APOB IL1B NOTCH1 HIF1A PTGS2 IFNG TLR4 HCAR2 PLA2G2A IL1A IL17A CXCL8 TNF

Column: Table_1.xlsx-IS-IBD-Unnamed_4
Genes (1666): AFP MICA PRTN3 DHX16 MAPT PDGFRB DNTT GFAP CLCNKB UCN NF2 HSPD1 CTNNA1 C3 TNFSF15 FLG GLI1 BDNF TXN CSF1 CD4 CYP27B1 SLC17A5 CCR3 LRBA SLIT2 TNFSF12 PLP1 IL6R F13B CDH2 GSTM1 CDKAL1 FGF1 GNAQ HMGB1 CXCR1 POLD1 HTR3A ATF6 MIF INS MMP13 POLE CFTR TREM1 RARA BLM IL10 BECN1 HLA-DQB1 CD274 PPARG AEBP1 MEFV PRSS1 PIGN ANGPT2 AVPR2 SFTPD ABCB11 C9orf72 CCL26 IL12B FBLN5 IRAK1 C1R DVL1 IHH PTCH1 NAGS PPM1K NPY TGFB3 HMGCL SERPINE1 SEC24C HPS1 COL5A2 ABCC1 LRSAM1 DMBT1 HLA-C IFNGR2 STAR CDKL5 TNPO3 PFKM IL2RA MECOM CD163 JUN NOTCH2 LTF IL9 AGER OCLN ENPP1 ITGB1 SIL1 CFHR2 MUC4 EDN3 HSPA8 TYMS CCKAR IL31 SLPI SALL1 HTR4 KRT13 PLVAP CYP3A5 MUC2 ADA2 EPHX1 TIMP1 NLRP12 GABRA3 CARMIL2 XK NR1H2 HLA-A MAPK1 CYBB ARSA MFAP5 SP1 MMP7 HDAC4 EGR2 NKX2-5 CLDN2 CYP27A1 ICAM2 NPSR1 ANGPT1 VDAC1 DBH CCL18 EPCAM CHRNA3 COMP GALNS ACE FGFR1 KMT2D TPO CD8A PEPD MTOR CXCL10 AGTR1 C4A HSPA4 INAVA ACTG2 HADHB AGA JAK3 CIITA TGFB1 TYK2 DGAT1 ICOS COL11A1 RAF1 FMR1 MTMR2 GLUL FYN LACC1 ABCG8 ALDH5A1 KARS1 KDM4C BMPR2 GP1BB TFF1 CCL13 FARSB PIGR SCN1A RELA TALDO1 HRH1 KIF5A ESRRG CD79A MMEL1 SLC25A16 CXCR3 PTPRJ CARD8 ABCB4 TNFRSF13B KRT20 REN CHCHD2 CHRM3 CDK6 F2R CYBC1 PNPLA3 MYO9B HMOX1 TNFRSF18 CCL4 CARD9 CCK PIK3CA CRH RAI1 FCER2 SETD2 ITCH NTRK3 HAVCR2 H2AC18 RAB7A ANTXR2 FLT4 CYP1A2 PSMD4 HSD11B2 GJC2 REG3A SST LEP MMP8 COL9A1 IL11 F7 FOXC1 IFIH1 HTRA2 UGT1A1 SDHC LCK BGLAP DRD4 FCRL3 ITGB4 DLAT IKZF1 DEFA5 RELB TTR ICOSLG NFATC1 GRP PDE4A TLR6 CARTPT DES FGF7 IL1RN FLVCR1 HTR1A CEACAM5 TBXAS1 NKX2-1 NR1I2 BCR NSD2 SLC30A8 MST1 WRN SHBG BACH2 BRAF ABCG2 ARG1 VCP AKT1 GABBR2 DNAL1 THY1 F5 GATA4 PROC VDR GSN FASLG PHOX2A CTNNB1 TWIST2 SETX ALK PLA2G6 COL7A1 TRIM21 HRH2 TSPO SLC2A2 IRF1 THPO IL23R ALS2 CHRM1 PDZD7 GABRA2 ANTXR1 KRT7 SF3B1 YAP1 CD80 CACNA1B EPRS1 MT-ND4 RARS1 PMP22 ESR1 CCL8 LCT GABBR1 MYOD1 MLKL CD209 NPC2 XBP1 TNFRSF4 SOX9 TSC2 CTSD MOG FHIT IL25 CXCL13 BMP4 F13A1 PADI4 IRF7 CYP7B1 GATA1 PLEKHG5 TRAF6 SERPINC1 REL SOX10 LAMC2 LIF TFF2 IL26 BIRC5 SEPSECS CDH23 CDKN2A PDE4D TRAF3IP2 TNFAIP3 CEACAM6 HOGA1 KCNH2 WASHC5 ORMDL3 RNASE3 PMPCA CSF1R TLR5 TBP PRODH AQP4 NR5A1 GREM1 DAG1 IL2RG ITGA6 ITGAE BIRC3 GGT1 PRRT2 G6PC1 LITAF CD19 ADAMTS13 SCN1B TCF7L2 C5 CALR PLA2G7 MT-ND1 GAL TNFRSF10A ZEB2 GBA1 NGFR SHOC2 HSPA5 S100A9 GCG RET TNFRSF25 CSTA TMPRSS15 MSX1 IL2 MKI67 GATA2 CREB1 NR3C1 CTBP1 ANKRD55 ELN MMP12 CYBA LRP5 FBXO7 ALB C19orf12 ATN1 BCL6 IL10RA VEGFA CD59 PNLIP SBF1 DSE PITX2 RORC POLA1 POLG DRD2 CDKN1A COL1A1 AVP TSLP BTK PLG CASP9 TNFSF10 IL6ST STAT3 PLEC STX3 NDUFAF3 F8 TNFRSF8 DDX3X MAPK12 SMN1 B2M CRP MSTN ZEB1 RETREG1 PITX1 JAG1 ERCC1 PRF1 SPP1 CR2 SMPD1 SELP ATRX CLN3 TIMP3 HNMT SMAD3 PCSK9 MAPK10 CA2 TMEM67 CRYAA SLC39A4 EGFR TIRAP PINK1 LMOD3 HDAC2 RIPK1 C4B MTAP CD14 PIK3CD HMGCR CAST ATXN10 CEP43 DNMT3B LIPA UMOD SLC22A4 KLF4 ADCY10 DSPP SOCS3 PHYH MDM2 HPGD CCR9 ITGAL FXN IGF1R ACTB BCKDHB CCL27 HGF EDNRB TAGAP NRXN1 MT-ND6 NR1H3 AKT2 IL7 GNRH1 SLURP1 CHIT1 MAGT1 UNC13D MTHFD1 ADH1C TBX3 HBEGF NTRK2 PROM1 HPSE2 NOD1 SPG11 GABRA5 PIK3R1 SLC6A1 DHFR STUB1 PLD3 CASP1 PTGS1 CXCL12 GRIN2A PHKA2 EP300 TTC7A VIP TGFBR1 HLA-DQA2 SLC22A5 YARS1 IGF1 HLA-DPA1 SIGLEC5 BUB1 CACNA1C CAV1 HLA-G PRNP SLC2A1 HOXD10 DYNC2H1 GAPDH CAT NDUFV1 TNFSF4 ERF AKR1B1 LRRK2 IDO1 COG6 GJB1 GAA FCAR ARVCF SLC10A2 IL21 TACR1 NPHS1 ADIPOQ SELL SFTPB IL17A CSF3 FLT3 GJB4 SLC1A2 GZMB FLNC RAG2 KRT8 MYH3 MBTPS2 TNFRSF1B TEK ATG16L1 KIR3DL1 MRAP CD247 OGG1 PAX7 HDC SLC12A3 VCL LMNB1 ELANE CACNA1D PSAP ABCA4 PKD2 JAK2 MYO5B SLC2A10 ANKH SMAD2 CBLIF DLG5 FIG4 TCOF1 CYP19A1 CXCL2 NOX1 EZH2 U2AF1 TNXB ADA LRP6 CASR PSMB8 TK2 RBCK1 FLT1 ICAM1 TRPV1 COL11A2 TAP1 ZNF750 LRP2 LGALS1 ITPR1 WNT1 APOH HSD11B1 CNBP PDGFRA CREBBP BEST1 IKBKB HAMP PSTPIP1 CDSN TP63 PLCG2 IL17F CFB RAG1 XRCC1 AGL LPA CTSL HLA-DRB1 ASXL1 DPP4 PPBP WARS1 PDYN PECAM1 CMA1 GH1 DDC ACVRL1 STK11 RIGI TNFRSF1A NF1 CD81 ETHE1 SCNN1G GABRB2 IL37 EFEMP2 ITGA2 SOD2 IL4R TRIM2 ASAH1 ABCC6 PKP1 PSEN2 VHL CXCL1 NFKBIL1 FBN1 CAPN1 CLDN4 IL18BP AQP1 TWIST1 TPM4 CYP1A1 EMD HARS1 ESR2 LRP1 MED12 UFD1 LPL CHSY1 TNFRSF11A ICAM3 PLA2G2A HBG2 MMP14 SLC6A4 GJB6 IRGM SCNN1A BCL10 SULT1A1 TBX5 CLCN1 EGF IL23A GLE1 CD244 TNIP1 AP3B1 GALC SMARCA2 CLEC7A FN1 GLP2R PRKAG2 IL1A BCHE TCF3 UPK3A EIF2AK2 MAPK8 PGR ROS1 PRKCD MORC2 PTPN2 CALCA TMEM216 TLR8 CNTF TNFRSF10B PTAFR CCL22 MMUT PYY RNASEH2C LGALS3 NEFL STAT1 AIRE NOTCH1 CNR1 GIGYF2 NTS SH2B3 PDE11A CBL MYOCD COL3A1 PTGER2 HEXA SCT KLRC4 ERBB3 MAPK14 IL6 PRDM10 CALHM1 CYP1B1 NR3C2 IFNAR2 NOTCH3 CXCL5 JPH1 SOX2 ITGAX CTSK SMAD4 CDK4 KDR SPARC AIF1 DDB2 LTBP3 RHO MET GDAP1 FGFR3 CDH1 SMIM35 ITK FLNA INSR NOS3 RARB PDGFB SDC1 LHCGR FREM2 MICB NLRC4 MB VPS35 CTSG AXIN1 EBI3 LPP SLC37A4 CDKN3 KIF1B EWSR1 FAT4 NRAS MT-ATP6 CYP2D6 KITLG ERAP1 NLRP3 TACR3 ATP2C1 ALDH2 NHERF1 MTTP MTHFR COPA MUC5AC SUGCT LORICRIN KIF21B PHOX2B APOE SI CARD11 PES1 IL5 RAC1 NFKB1 FRAS1 PPARGC1A MAG TPSAB1 IVL STXBP2 CCL3 SAG PMS2 ENG CHUK PSMB9 PON1 HMGA2 RTEL1 IAH1 DNMT3A COL4A1 FCGR1A NPHP1 IL18R1 SLC11A1 PKD1 GUCY2D LEPR ITPA COL6A1 PCCA COG4 ITGB2 PLAT FUT2 IL12RB2 THBS1 DPYD KDM1A NMNAT1 HCRT MLH1 SH3TC2 CENPF CHEK2 MMP3 PLCG1 GUSB PDE2A ADCYAP1 TOR1A IL22 NOS1 MRC1 TOP2A WFS1 MPV17 GJB3 CORO1A CCR5 CD44 ADAM10 AGR2 GPR35 ATP8B1 CDKN2B MUC5B LAMB3 WNT10A NPC1 TPM3 FCGR3A CARD6 PIK3CG NBN LMNB2 SOD1 ODC1 POGLUT1 SPINK5 PAX9 CCL17 RHOA RETN ARPC1B BPI APOB HSPB1 HTR2A PTPRC LIG4 IRF8 ATG5 GDNF CRB2 TLR3 GBE1 RRM2B SAMD9 SCN8A NHLRC1 CPT2 IL1R1 NFE2L2 PTPN12 MT-CO2 CASP3 BAX MYBPC3 SCN4A HFE SPINK1 SPINT2 PARK7 MUC3A FOXD3 CCN2 MT-ND4L RASGRP1 G6PC3 CYLD MSH3 ADAR NPPA MUC16 AREG COL14A1 SDHD SLC30A10 SELE TGM3 PTGER4 IGFBP1 PPM1L PKHD1 MAP2K2 ACKR2 FLI1 TJP1 NCF4 EYA1 MSH6 TBCD TSHR NPM1 IRF3 IL27 ALOX12 NTSR1 TBK1 DSTYK CX3CL1 F11R WNT2B HSP90AA1 GDF15 MUC6 SYNE1 FOS PSORS1C1 DCLRE1C TLR4 PAX3 IL17RA SHH SETBP1 ALDH18A1 SOCS1 LTB4R PPARA SERPINF1 IRF5 ATP4A COMT TYMP RBP3 DNM2 SCGB1A1 DMPK JUP LEFTY2 CCL5 CISD2 TLR1 CRHR1 KIT IRS1 TNFSF11 STAT6 CCR7 MLN BAP1 MGMT APOA1 EPO SEMA3D PON2 ARID1B DDX41 HTRA1 FGF10 F2 CLU GABRB3 AQP5 VCAM1 PMM2 AMBP FGF23 IGFBP3 AHI1 WT1 CD28 DAXX CRB1 BTD HNRNPA2B1 EZR ACSL4 IL12A KCNJ1 NCSTN KRT1 ANXA1 CASP10 BCL2L1 NCF1 FBN2 FOXP3 HLA-B ADRB2 GPX1 PRKCQ FABP2 KRT3 GJB2 FGF19 PTPN22 CFI CYP2E1 DLD TNNI2 CD36 FSHR CTLA4 ACTC1 ACP5 SNAI1 GJA1 POMC IGF2 SHANK2 TOP1 ANXA5 MSH2 IGF2R IFNGR1 KRT19 NTRK1 NUDT15 GHR NEU1 ABCA1 COL2A1 PSEN1 KCNJ10 LTB4R2 HUWE1 ABL1 ERBB2 PAEP NR2F2 COL17A1 ZFYVE26 CD40LG PPIG NEK9 HIF1A PDX1 GNAS MTR IL21R AKT3 TNF KDM6A SNCA MT-CO3 LCN2 VWF SLC6A3 FOXF1 SKIC2 IL16 CYP2C19 CCL2 RBP4 ISL1 GCK TREM2 CILP ALOX5 TFRC MYD88 KLK3 ATXN2 CYP17A1 SFRP4 OTC PLAUR SERPINF2 TF KCNJ11 GABRA1 GPT PTGS2 TGFBR2 SP110 SYP KRT14 GNB4 TCF4 IKBKG DARS2 MX1 DBT STAT4 CACNA1G SNAP25 FGF8 GAD1 PAX2 TP73 ALPL PLAU CTNND1 NLRP1 CLCN5 AHR FBP1 GHRL DNAJC6 PSMB4 CD27 HSPA1L ATP7A SDHB HEXB NFKBIA NDRG1 GPBAR1 MASP2 IL7R RIPK2 CYP4F22 GLA MITF SIRT1 SP140 KRT18 MFN2 TCIRG1 KRT17 FGFR4 RREB1 LIFR SIX1 RHCE COX5A IGFBP2 HTT PRKN HLA-DRA NGLY1 BLTP1 CRLF2 HSD17B4 CARD14 CST3 HNF1A CNTNAP2 HDAC9 MYH11 IFNAR1 WNT5A USH2A TRPA1 SH2D1A HAVCR1 PPARD CD55 TERT MECP2 CCL11 NLRP7 IL1RAPL2 SPG21 NQO1 SCN5A CD86 MAP3K7 CCR4 ACVR1 SERPINH1 SGSH LAMB1 SCN11A TLR9 CYP2C9 NAGLU CAMP BLOC1S1 NT5E MLXIPL IDUA KRAS ADRB3 SMAD7 SPG7 SNAI2 NOD2 COL9A3 MPO MAF MAP2K1 SLC1A3 IL1B PF4 GYG1 CXCL8 CDH3 SCNN1B STX11 ITGB3 KLRK1 SQSTM1 TH CD6 ACADM UBE2L3 CD69 TRPV4 TNFSF13B AR NR0B2 MC2R IL19 ZMPSTE24 DNMT1 CP HLA-DQA1 EIF4G1 OPRK1 BTNL2 PARP1 MYCN BUB1B MT-ND5 REG4 GSTP1 APOLD1 SCN2A DRD3 CSN1S1 DNASE1L3 IFNG DDIT3 CCL20 PRKAR1A CLCN2 CETP MADCAM1 CAVIN1 SMARCA4 GSK3B ISG15 PYCARD DNASE1 HRAS APC CX3CR1 CHD7 CACNA1S HECTD4 LGI1 TREX1 ATM SCN9A CDX2 MLH3 CD46 TPM2 CCND1 ETS1 EBF3 DEFB1 DCN SLAMF1 STAT5B PRL KMT2A THBD MYOC SLCO2A1 TLR10 DOCK8 NAT2 MMP2 RUNX2 TCN2 OSM MTM1 BANK1 STS UBE3A MCL1 CDKN1B CSF2 NDUFA13 VPS37A PGAM2 AHSG ESRRB IFNB1 SERPINA3 GARS1 CACNA1A TSHB DMD TAC1 UBAC2 ENTPD1 CCL7 TMEM126A FTL SLC6A11 FGF2 IL15 CHST14 ACADS TGM2 MTRR PDF CXCR2 SLC15A1 SKIC3 CFLAR DSP WIPF1 ABCC2 CD3D LBR NEUROD1 RPS27A TBX21 RYR2 TFF3 IFNA1 ITLN1 PAFAH1B1 IFNA2 PIK3C2A F9 IRS2 AMACR FADD CCR6 DUOX2 CTSB FCGR2A SRC S100B NTF4 TNNI3 BCL2 ADAM17 B9D1 ITGA4 NFKB2 MT-CYB DHTKD1 CYP21A2 EGR1 CXCL9 ZNF687 FOXG1 ALG3 MBL2 APP PTPN11 LYST TAP2 GPX4 TET2 NOS2 PLAGL1 ENO1 DTNBP1 MGAM ESRRA CCR2 NPPB CLDN1 WAS RAP1A TGIF1 HLA-DPB1 EPX NOTCH2NLC F10 TNNI3K DZIP1L SURF1 SAR1B REEP1 NRTN DKK1 MYH8 IL2RB FCGR3B SLC9A3 BRCA1 MPZ ZAP70 RB1 IL18RAP SMARCB1 RAD51 VEGFC COL1A2 GRIN2B HNF4A SLC5A1 TAC3 UCHL1 ST14 ATL1 MAPK3 EDN1 NSD1 FAS CHAT PHB1 CRLF1 BMP2 TPMT G6PD SERPINA6 CDC42 FCGR2B NEUROG3 TGM6 CEP290 NTF3 MMP1 CASP8 SLC6A2 LPIN2 HSPG2 SEMA3A IDH1 RAB11A CALB2 IL36R ACAN CAV3 TP53 CYP7A1 GM2A COL5A1 HNF1B MBP MUC1 KRT4 ITGAM TNFRSF11B CYP3A4 BMPR1A CRYAB LDLR CXCR4 SPAST MTRFR DNAAF19 ATP7B GATA3 F3 HSPA1A PRDM16 IL33R CYCS GUCY2C IL18 MUTYH GLI3 LAMA2 SLC26A3 SYK PROCR TG IGHMBP2 TPH1 EDNRA RAB27A VIM IL13 AGTR2 NCF2 TAPBP HP TLR2 ABCD1 ERBB4 IL4 DNAJB11 FGA ACTA1 TSC1 GATA6 IL3 PANK2 C1S SOS1 GNRHR TNFRSF13C NRG1 GABRG2 TNC ZFAT TGFA PAX6 PTEN MVK NKX2-3 JAK1 WNT4 XIAP BMP6 GAST TMPO CBS PDE8B S100A12 CYP11B2 SFTPC ENO2 MEN1 TGFB2 SUFU IL12RB1 TKT LCAT CNR2 F2RL1 LTA AIP HPRT1 ERCC6 LOX IL10RB IGSF6 TIMP2 PTH CFH AGT GRN TYR ACTA2 DHODH HIRA IL33 VTN NCAM1 OPRM1 FGFR2 CD34 L1CAM CHGA GRB2 ACHE IRAK4 ATP1A1 PDCD1 P2RX7 RYR1 S100A8 TBX1 MYLK FLG2 SMAD6 BRCA2 LMNA MT-CO1 FAP TLR7 ERCC2 ELOVL4 ABCB1 ETV6 GNA11 SDHA CD40 DSG1 APPL1 MMP9 DEFB4A PNPLA2 SEC63 MNX1 DSG2 PMP2 XDH FOXO1 ECM1 PLA2G4A KCNQ1 GSR MC1R TIA1 TARDBP DCXR RAC2 CFP ECE1 CCR1 SERPINA1 SAA1 ATP12A KNG1 MYC JMJD1C CHI3L1 NGF HOXA1 SNRPB NR1H4 MME PRKG1 C2

Column: Table_1.xlsx-IS-IBD-Unnamed_7
Genes (309): ADAMTS13 EDN1 IL2 SLC2A10 MTOR ATM MMUT TSPO PTGS1 MT-CO2 DARS2 PLG NOS1 TRPV4 CD40LG PPARGC1A GDNF CASP1 ITGAM AGT F8 TGFB2 GNAQ TNNI3 CASP3 IFNG REN MFAP5 GSR PIK3C2A TGFBR1 NR3C1 TLR4 SOD1 CCR5 POLG JAK2 PDE4D CRP FOS PRKAG2 TTR MYBPC3 ACE GNAS APOE ELN NOS3 F7 SRC IL18 ECE1 COL4A1 SLC6A4 MT-CYB PECAM1 PPARG AVP SPP1 ACAN CYP11B2 ICAM1 TNFSF4 SLC1A3 HMGB1 KDR SMAD4 CYCS TNFRSF11B ENG MYD88 XDH SELP MYH11 CCND1 ACTA2 MAPT IL1A SCN1A ITGB2 ABCA1 ZMPSTE24 TH IL1RN PPARA AQP4 F2 ADRB2 HRAS G6PD GHRL MMP2 PRNP HSPA4 CX3CR1 MPO CXCL1 SCNN1B TNFRSF1A MT-ND1 FAS PRL FCGR2A LPA ITPR1 TIMP3 PPBP TBX5 LTA CREB1 FLNA PKD2 LOX EPO TREX1 APP CYP2C9 PON1 IL6 GATA6 MT-CO3 TLR2 ADRB3 SNCA AIF1 MAPK3 SERPINC1 PLA2G7 SH2B3 VWF SCNN1A HTR2A THBD PROCR FGA THPO NPPB ALOX5 SERPINA3 ARSA VCAM1 HSPA1A TGFB1 MT-ATP6 F2R MT-ND5 HIF1A SIRT1 RETN FLT1 NOTCH1 TNF IGF1 ACVRL1 ERAP1 F5 CSF3 ITGA4 LPL MB PLA2G2A IL1B CYP2C19 AKT1 CETP ADIPOQ GLA IL10 SERPINE1 HMOX1 SELE OTC PRKG1 LCN2 F9 CNR1 MYLK JAG1 CALR COL3A1 KNG1 ITGA2 MTHFR TAC1 INSR DMD NPY EDNRA MT-ND4 CCL3 APOB PROC SOD2 BDNF POMC CYP3A5 CAT NEFL CCR2 LEP PDGFRA HSPA5 F10 PTGS2 CST3 CCL2 CXCL8 SELL PLAT ENO2 CP ANGPT1 LMNA VEGFA EGF STAT3 ALB DRD4 GBA1 MEN1 IL17A NLRP3 ADA2 NTF3 NAGS MBP NGF ENTPD1 HLA-DRB1 GRIN2A NKX2-5 TET2 CXCL12 MT-ND6 HMGCR PIK3CA HTRA1 ALDH2 PON2 SCN8A AGER MMP9 NPPA CASP9 NOTCH3 F13A1 S100B PF4 KRAS TIMP1 MT-CO1 SLC1A2 NOS2 MTR HSD11B2 TACR3 APOA1 TGFBR2 FBN1 ANXA5 BRCA2 TARDBP ACHE GSTM1 IRS1 COMT CYBA FGF2 CALCA PPIG EDNRB SERPINF2 AGTR2 PSEN1 CXCR4 TP53 ITGB3 HSPA8 TGFB3 SMAD3 AGTR1 CTSD GFAP HP LDLR PTPN11 MMP3 APOH SCN5A F3 ESR1 GATA4 GJA1 MMP1 PRKN TYR ENPP1 WFS1 NFE2L2 GPT INS KIT SCNN1G KCNQ1 NCF1 ACSL4 IL4 ACTB PKD1

Column: Table_1.xlsx-IS-NEC-Unnamed_4
Genes (56): SIGIRR TJP1 ELANE NOD2 AVPR2 TLR8 PRTN3 TLR10 CD46 GOT2 IL10 HLA-DPA1 CSN1S1 NLRC4 FBN1 HMGB1 CCR6 MTFMT PLA2G7 TLR7 LTF LY96 TLR2 IL1B EGF IL6 TLR6 IL18 THBD IL1RN CLDN3 CXCL8 CPVL TLR9 F2 MIF TLR1 HBEGF CRP MPO PTPN22 TP53 C3 GDNF ALB TNF TLR5 CTLA4 CFI THPO OCLN TLR4 FABP2 TLR3 FLNC IL10RB

Column: Table_1.xlsx-IS-NEC-Unnamed_7
Genes (21): IL1RN EGF TP53 F2 PLA2G7 THBD IL6 CRP FBN1 TNF IL1B MPO CXCL8 ALB THPO GDNF TLR4 HMGB1 IL10 TLR2 IL18

Column: Table_1.xlsx-IS-CRC-Unnamed_4
Genes (826): MUC4 BAG1 UGT1A6 ARRB1 MUC2 DNMT1 ERCC2 UGT1A1 MMP14 FPGS MMP2 BRCA1 TNFSF10 POLE CCNE1 AGO2 TLR2 LRP1 BUB1B BAK1 EXO1 ENG ANGPT2 IL10 WRN EIF4E TP53 GRP FGFR2 SERPINE1 RASSF2 EP300 NFKB1 MAP2K3 USF3 KRT14 CDK1 MUC12 NRP1 PLA2G2A TIMP3 WRAP53 ALDH2 KRT8 REEP5 KLK3 NOTCH1 XRCC3 MTA1 ABCA1 TEK FADD MUC1 CDH1 MCC CCND2 LGALS3BP MTHFR CDKN2A PRSS1 TWIST1 TMEFF2 DCLK1 RUNX1T1 CACNA1G TERT RELA IL6 SRSF6 MYCN NR3C2 CDK4 TCF7 WNT5A SEC23B TTK TNS4 STUB1 PRDM10 ERCC5 FZD4 WNT5B CYLD GSTT1 NKX2-1 RHOA CYP1B1 NUAK1 HLA-G SULT1A1 KRT5 SHH TGM2 MAPK1 SLC25A47 RAF1 CDC42 CTSD TTN IFNB1 PIK3R5 PALB2 CLDN1 ETS1 PRMT1 BRAF DVL1 BAP1 IRS1 TMSB4X TG SELE LRP6 ING1 AREL1 PMS2 GREM1 KDR MUTYH SF3A1 TPBG PTPRT SMARCA4 LCK PRKCZ H2AC18 KAT5 CASP5 STK11 EPHA2 PIK3CA MUC5AC IFNA1 FZD3 SOS1 INS FASN TCOF1 GRB2 CCR6 AXIN1 PKM TCF3 LASP1 CD4 AHCY NDUFA13 BBC3 ADORA3 MMP9 KIT TCF7L1 RAD51 CSK CASP9 FH JUN PROM1 WNT2 ST6GAL1 PHLPP1 MAP2K4 SART1 MMP1 PMS1 TNFRSF9 XPC HOXB8 WNT4 HSPB1 FGF2 BCL2L11 RASSF1 DKK1 TNFRSF1A CHGA E2F3 TP63 CASP8 YAP1 EZR RAD54B FLCN PTGER2 WNT16 SDHD HDAC9 PBRM1 PRKCA LGALS3 SLC29A1 RAC1 ICOSLG PTGES2 CCND3 WNT2B XRCC1 AFP BIRC5 TSC1 NTHL1 MAPRE1 PECAM1 RSPO1 MDM2 SMAD3 FZD8 CDKN1A JAK2 PIK3R2 NFATC1 FZD10 SMAD7 APEX1 KLF4 ABCG2 KLF6 WNT10B HGF GUCA2A RARB IL13 BCAS4 FSCN1 TMEM238L ALOX5 ICAM1 COX5A CDKN2B TPX2 MAPK9 HPRT1 FZD7 TLR9 SIRT1 NLRP1 LZTS1 TP73 NTS MKI67 CYP1A1 CDC73 LEP AREG SELP SLC49A4 HMGB1 TUG1 BMI1 SELL TSHR DAPK1 ACVR2A LGALS4 DACT1 ERBB3 GNAS NRAS SYNE1 GSTP1 TLR5 GDF15 LOX CREBBP TSC2 DNMT3B IGFBP7 MAPK10 FASLG PHLPP2 TYMS RNF139 FHIT KLLN YES1 CEACAM3 IL4 PTPN12 NQO1 ITGA5 NAMPT MACC1 RET MCL1 TLR1 VEGFA SMARCB1 AKT1 AKT3 CLCA1 PTPN13 MLH1 EPHA3 DCC CRTC1 CHSY1 CD86 PRCC ATF3 PLK4 FOXO3 WT1 CXCR2 RNASEL SCG5 SMAD2 EPHX1 RBBP8 IDH2 FAT4 PTPA SEMA4A NAT2 WNT7B DNMT3A PTPRG PDGFD CHEK1 ANTXR1 TFE3 RAD50 MRE11 NTN1 FAM107A CALCA DDB2 H2AX ARID1A PDGFRB CYP24A1 TKT SOX2 FLT1 NME1 EVL HDAC2 ARAF CSE1L TIMP2 XRCC5 KDM4C DDIT3 ITGA2 EPHB2 FUT4 OGG1 RNF43 BECN1 BLACAT1 BAD HRAS KRT18 KLF5 BAX CDK2 IFNG HNF4A DDX53 PTPN11 TIAM1 APOB SPP1 S100B ZEB2 PTGER4 BUB1 AMACR PRKD1 HPGD LIFR PPP2R1B LIG4 SDHC IGF1 EIF4EBP1 WNT9A MAP3K6 SYP TYMP LGR6 ALOX12 VEGFC FOXP3 RECK MLH3 GCNT3 ALDOA CXCR4 IFI27 CEACAM7 MGAT5 TCF7L2 CTLA4 IQANK1 ELAVL1 TUBB2A CD274 HDAC1 ILK PTCH2 PSG2 NOD2 MRPL58 PTPRC SLC16A7 CYP3A4 CD34 CALB2 RALGDS FUT3 IL2 TGFA RPL6 BMP4 PIK3CG WNT7A CTNNB1 CSF1R CYP27B1 ANXA5 HSP90B1 GUCA2B BRIP1 MMP11 CASP7 BCL2L1 CDH3 CD44 WIF1 SETDB1 S100A4 XRCC2 ABCC2 MTHFD1 CYP2E1 MTUS1 CD248 NFE2L2 GLI3 ERCC1 SEPTIN9 PLK1 CTNNA1 ALK U2AF1 RECQL4 CTSB FAS KRT20 USP28 ENPP7 ALDH1A1 MELK GUSB MUC20 SRC CD24 EGF IGFBP2 PAX8 RB1 EPHB6 PROS1 RUNX3 TGFB3 WNT10A TGFBR1 TNFRSF10D WNT8B IGF2R HSPA5 BCL2 NCR1 HIF1A CEACAM1 PTPRJ TNFRSF10A KRT7 P2RX7 CXCL12 POU2AF3 CASR RPS6KB1 HNF1B QKI FN1 SLIT2 HLA-B HLTF LGALS9 MUC16 JAG1 IDH1 DICER1 LAMC2 PPARD ADIPOQ MAML2 FZD1 MT-CO2 SNAI1 CDKN1B MSH6 TLR8 CTTN ERCC6 FBXW7 VIM TGFBR2 IL1RN NF1 NF2 WNT1 GALNT12 NOX1 SUFU BCAS2 SART3 NTRK1 DHFR PLAU CXCL1 GSK3B MST1R PXN MEN1 CFLAR DPEP1 IL15 POLD1 SLC5A8 BMP6 FOSL1 ESR2 LRP5 EZH2 THBS1 MMP7 IL1B CYP19A1 RRM2 CYCS NBN XIAP SI CCNA2 SERPINB2 TGFB2 RALA SST TRIM28 SERPINA3 CCN4 AKAP12 CDKN1C CD46 AR SAT1 FLT4 DIABLO GPA33 RAD54L CREB1 MTHFD1L CRIPTO BMPR1A NTRK3 PDCD1 CASP3 MBD4 HNF1A MUC5B PGR MSH3 PTGS1 ITGA6 SFRP2 EPHB4 FANCG PTPRH MT-ND4L MGMT GRPR WNT6 FAN1 HSPA8 RNF6 TFF3 MAPK3 UHRF1 STAT1 BARD1 TXN ZNF217 CCND1 CDKN3 MPO IFNA2 PARP1 ZFP36L1 CALR KRAS EIF5A2 PTTG1 LGR5 UROD WNT3A STAT3 CDH13 PTEN TCF4 NCAM1 CYP1A2 MINPP1 CD8A IGF1R FGFR1 CDX1 ZFP36L2 ACSL5 CEACAM5 TFDP1 ABCC3 RAC2 TJP1 ERBB2 MMP12 DPYD EGFR KEAP1 PPP2R1A FURIN WWOX ALCAM CSMD3 MSH2 MAP2K2 IDO1 MT-CO1 IGF2 PPARA IL7 CYP17A1 VEGFD KMT2C MYB PTP4A1 PDCD4 IL17A MAP2K1 PMAIP1 TNFRSF10B CYP2C9 MAPK14 AKT2 MT-CYB CAV1 CHEK2 ACSL4 CEACAM6 TGFB1 PLG CSF2 ABCC1 PDGFRL ITGAV PIK3R1 MUC6 SHC1 PRKAR1A WNT3 IGFBP3 CD27 ROS1 HDC E2F2 CSF1 AGR2 SDHB CD82 ERBB4 RAD51C GAPDH AURKA CDX2 ANXA1 CDK6 SERPINB4 ZEB1 MUC17 SERPINB3 ABCB1 AKAP9 EPCAM ADORA1 HSPA4 PTPRU LEF1 NFKBIA TLR3 FCGR3A MAPK8 ENO2 FOXM1 FOLH1 CRP APC TAGLN RASA1 MTOR SP1 GPX2 DLC1 TLR7 IL6R MKNK2 PDGFRA IL2RB FGFR4 GSDME SMO AXIN2 RAD51D E2F4 ST14 EIF4G1 MUC3A ITGB4 VHL TBX1 CTBP1 CCNB1 VDR MAP2K7 BCAS1 E2F1 ODC1 GADD45A TOP1 PTK2 PIK3CD ZNF148 POLE2 FOXH1 BMP2 SMAD4 ALB RRAS2 PCNA CA9 AHR SLCO1B3 GGT1 MAP2K5 PSMA7 UBE2T UMPS HSP90AA1 ATG5 SERPINB5 ATM SIL1 SLC2A1 BRCA2 MKNK1 JAK1 PPARG TLR10 EREG BIRC3 ABCB5 CLDN4 GSTM1 TOP2A CCKBR SFRP1 CDC25C TLR6 HLA-A NAT1 MTR MET ITGB1 PIK3CB TLR4 TNF CDCP1 CTNND1 FGFR3 BCL10 PIK3R3 PDPN EGR1 TINCR CD80 SOCS1 MME KRT19 WNT11 REG4 NOS2 GUCY2C ESR1 RHEB PTGS2 RALB FZD6 SETD2 PTCH1 ACTB CASP2 LGALS1 LLGL1 MYC MMP3 GAST CXCL8 ANXA2 JUP PLAUR TIMP1 FOS GLI1 GZMB CDH2 XRCC6

Column: Table_1.xlsx-IS-CRC-Unnamed_7
Genes (118): SELL SRC SPP1 PLG ALDH2 HMGB1 STAT3 MAPK3 SERPINA3 MMP9 AKT1 PPARG TNFRSF1A PIK3CA ABCA1 IL6 CTSD TGFB2 IL2 CALCA PDGFRA ESR1 ANXA5 ATM CXCR4 MMP3 IL10 INS CXCL12 MEN1 TGFBR2 ALOX5 KIT MT-CO2 HSPA8 MTR PLA2G2A MTOR ACTB EGF SELE MPO CXCL8 IRS1 TGFB1 ITGA2 IL4 ADIPOQ TGFBR1 JAG1 TAGLN TTN S100B GSTM1 SMAD3 HDAC1 PTGS2 NOTCH1 MMP2 CXCL1 NOS2 SIRT1 IFNG CASP9 LOX ICAM1 TNF ENO2 HIF1A TP53 PECAM1 GNAS ACSL4 FGF2 VEGFA CCND1 SELP PTPN11 MT-CYB IL1B TGFB3 IL17A CREB1 ALB IGF1 HSPA5 KRAS HRAS CRP TIMP3 APOB FLT1 HSPA4 MMP1 SMAD4 IL1RN KDR FAS CALR NFE2L2 CYCS ADORA1 TIMP1 CYP2C9 MT-CO1 JAK2 CASP3 TLR2 TLR4 PTGS1 ENG ADORA3 LEP PPARA BRCA2 FOS MTHFR SERPINE1
